Gene lists read by software from the paper's tables and supplementary files (Rummagene). Names were converted to human gene symbols, whatever the organism studied; row order is not kept.

Genes (6): TNFSF14 PSMA4 CD70 PSMA7 PSMB8 ZNF331
Column: 41467_2025_57368_MOESM1_ESM.pdf-3-LTA

Genes (96): RPL24 EIF2S2 EIF4A3 EIF5 RPL14 RPS18 RPL9 XIAP DDIT3 PAIP1 RPS3 RPL36AL EIF4E RPL28 RPL35A EIF1AY RPL23A RPS26 RPSA PPP1CC RPS5 RPL4 RPL32 RPS19 RPS14 RAP1A RPL13 EIF4G3 RPL22L1 RPS6 RPS12 EIF2AK1 RPL13A RPS8 RPL11 RPL10A RPL31 RPL8 EIF3J RPS17 EIF4A1 RPL27 RPS13 RPL12 RPL26L1 EIF3M RPL17 RPS16 RPL36A RPS4X RPL7 RPL5 RPS25 RPL15 RPS21 AGO3 SOS2 RPL38 ACTA2 EIF3A RPL18A RPLP1 RPS2 RPL7A RPL3 RPL18 EIF5B BCL2 EIF2S1 RPS27A PTBP1 RPL6 RPS27L RPL39L AGO2 RPL19 RPL29 RPS23 HNRNPA1 EIF3E RPL41 RPS3A RPS15 RPS7 PPP1CA RPS9 RPL26 EIF1AX RPS15A PIK3C2A RPS10 SOS1 RAP2B RPL35 RPLP0 RPL10
Column: 41467_2025_57368_MOESM4_ESM.xlsx-Fig_6D-EIF2_log_expression-2000-2023_QIAGEN_All_rights_reserved

Genes (89): RPS9 RPS3A RPS3 PTBP1 RPS12 RPL3 PPP1CA RPL35 RPS13 RPL14 RPS19 RPL10 RPS16 RPL7A RPL4 RPL6 RPS18 RPS7 RAP1A RPL41 RPL18 RPLP1 RPL27 RPS23 BCL2 RPSA RPL5 EIF1AX EIF5B RPLP0 RPL9 RPS8 RPL22L1 RPS17 RPS10 RPL10A RPL12 RPL29 RPL35A EIF3E RPL36A RPL39L EIF1AY RPL11 EIF3A RPS27L XIAP RPS15A RPS4X PPP1CC RPS14 RPL26L1 RPL19 RPS5 RPS6 RPL15 EIF2AK1 EIF2S2 EIF5 EIF4A1 RPL17 RPS21 RPS15 AGO2 EIF4A3 RPL31 PAIP1 RPL38 RPS25 RPL36AL RPS27A RPS26 RPL13 RPL24 EIF3M EIF4E RAP2B HNRNPA1 RPL8 RPL28 RPL26 RPL13A EIF3J RPL18A RPL23A RPL7 RPS2 EIF2S1 RPL32
Column: 41467_2025_57368_MOESM4_ESM.xlsx-Fig_6D-EIF2_log_expression-Unnamed_2

Genes (74): TIMM8A XRCC6 PRKDC APP NDUFB1 MT-ND2 MT-ND4L SOD1 ATG2B ATP5F1C GADD45G MT-ND3 H1-3 XRCC5 SLC25A5 TUBA1C SMARCA5 ADAM10 CYC1 UQCRFS1 ATP5F1B PGAM1 STAT3 GADD45A LDHB FOXO3 TRIM28 PAM16 TUBA1B E2F1 NDUFA9 ATG4C XPC H1-10 TP53 TIMM10 H1-1 GABARAPL1 TOMM6 NDUFB4 TUBA1A BCL2L11 TOMM5 MAP1LC3B LDHA TNF PARP1 NAMPT NDUFB5 H1-5 PDHA1 TOMM40 ATP5PB MT-ND1 BAX NDUFS6 ATP5F1A GABARAP VDAC2 PGK1 SLC25A6 H1-4 NDUFAB1 TIMM17B VDAC1 NDUFS3 SIRT3 TIMM13 APEX1 JUN UQCRC2 VDAC3 TOMM22 DUSP6
Column: 41467_2025_57368_MOESM4_ESM.xlsx-Fig_6E-Sirtuin_Log_Expression-2000-2023_QIAGEN_All_rights_reserved

Genes (63): APP TOMM22 NDUFB5 TUBA1C XPC H3-3A TIMM10 TP53 XRCC5 PRKDC MT-ND4L PDHA1 H1-3 TOMM6 MT-ND3 PGAM1 NDUFB4 APEX1 MT-ND2 TUBA1B XRCC6 SMARCA5 NDUFB1 H1-10 TOMM5 SLC25A5 TOMM40 TIMM17B JUN VDAC2 SOD1 GABARAP ATP5F1A UQCRFS1 NDUFA9 PARP1 ATP5F1C STAT3 NAMPT NDUFS6 NDUFAB1 ATP5F1B MT-ND1 ATP5PB GADD45A BAX UQCRC2 CYC1 TIMM13 TUBA1A NDUFS3 GADD45G E2F1 MAP1LC3B H1-4 LDHB PAM16 SLC25A6 LDHA VDAC3 ADAM10 PGK1 VDAC1
Column: 41467_2025_57368_MOESM4_ESM.xlsx-Fig_6E-Sirtuin_Log_Expression-Unnamed_2

Genes (63): USP14 UBE2F PSMB1 BRCA1 PSMD8 PSMB5 DNAJC9 UBE2N UBC HSP90AA1 PSMB6 UBE2T PSMA7 DNAJA1 IFT25 MR1 PSMA5 DNAJC7 HSPH1 HSPE1 HSPD1 PSMD14 TRAP1 USP1 UBE2D2 BIRC3 HSPA9 PSMA3 RBX1 IFNG PSMB8 UCHL5 USP9Y CBL B2M HLA-B HLA-C PSMA2 UBE2L3 CDC20 DNAJB2 DNAJC2 UBE2I PSMA4 PSME2 PSMB9 PSMB7 DNAJB9 UBE2H BIRC2 DNAJC10 HLA-E RPS27A XIAP HSP90AB1 PSMC5 PSMC1 HLA-A UBB UBE2S HSPA8 MDM2 BAG1
Column: 41467_2025_57368_MOESM4_ESM.xlsx-Fig_6F-Protein_Ubi_Log_Expr-2000-2023_QIAGEN_All_rights_reserved

Genes (58): HLA-C USP9Y RBX1 PSMB8 UBC PSMD8 DNAJB2 USP14 PSMA3 BAG1 PSMD14 PSMB7 HLA-B PSMB6 PSMC5 DNAJC9 PSME2 PSMA2 HSP90AA1 BIRC3 DNAJC10 UBE2I UBB DNAJA1 BIRC2 PSMA7 HLA-E HLA-A UBE2F B2M UBE2N UBE2D2 IFT25 HSPD1 XIAP DNAJC2 HSPA8 DNAJB9 HSP90AB1 DNAJC7 UCHL5 UBE2S MDM2 USP1 PSMB9 HSPH1 UBE2L3 RPS27A HSPA9 PSMB5 PSMB1 PSMA4 UBE2H HSPE1 PSMA5 PSMC1 CDC20 UBE2T
Column: 41467_2025_57368_MOESM4_ESM.xlsx-Fig_6F-Protein_Ubi_Log_Expr-Unnamed_2

Genes (45): PPP2R5B SMC3 BUB3 PLK1 KIF2C BUB1 CCNB1 KNL1 MXD3 ZWINT H2AX SPC25 TTK CENPK CDK1 BUB1B NEK2 SKA3 CENPW SMC1A RAD21 AURKB CENPA CENPE NUF2 MAD2L1 CDCA8 MAD1L1 CDC20 NDC80 ESPL1 H2AZ1 CENPP CENPH CDC23 PPP1CA INCENP PTTG1 SPDL1 STAG2 KAT5 PPP1CC ARPP19 CENPN H2AC20
Column: 41467_2025_57368_MOESM4_ESM.xlsx-Fig_S7B_Kineto_Log_Expr-2000-2023_QIAGEN_All_rights_reserved

Genes (34): KNL1 SPDL1 NDC80 RAD21 SPC25 MAD1L1 H2AZ1 SMC3 CDC20 CENPK CENPA PPP1CC KAT5 NUF2 KIF2C H2AX CENPH CDCA8 BUB1 PTTG1 ARPP19 PPP1CA ZWINT STAG2 PLK1 SMC1A CENPW CDK1 CCNB1 CENPE AURKB BUB3 MAD2L1 CENPN
Column: 41467_2025_57368_MOESM4_ESM.xlsx-Fig_S7B_Kineto_Log_Expr-Unnamed_2

Genes (62): FURIN RPSA RPS7 TP53 RPS6 RPS10 TGFBR2 RPS15A RPS26 CDK4 RPS3A RPS9 E2F8 BCL2L11 RPS21 RPS19 RPS5 CTSL RPS16 HDAC1 CCNE1 E2F1 RPS2 RPS23 SMAD3 RPS14 EEF1A1 E2F4 RPS18 MAVS OAS3 STAT2 IL17RA RPS27A DDIT3 RPS25 RPS17 EIF4E RPS3 RPS27L STAT1 CCNE2 PYCARD BAX CASP3 IFNG HDAC2 TGFB1 RPS12 RPS8 NPM1 E2F2 RBL2 RPS15 RPS13 STAT3 FOS RPS4X IKBKB BCL2 JUN PA2G4
Column: 41467_2025_57368_MOESM4_ESM.xlsx-Fig_S7C_Corona_Log_Expr-2000-2023_QIAGEN_All_rights_reserved

Genes (54): TGFB1 RPS6 SMAD3 CASP3 RPS5 TGFBR2 RPS9 CDK4 RPSA RPS16 E2F4 EEF1A1 BAX HDAC1 EIF4E RPS26 PYCARD RPS17 RBL2 RPS25 RPS15 RPS13 NPM1 RPS27A MAVS RPS27L HDAC2 RPS3A TP53 RPS12 JUN STAT3 RPS2 RPS18 PA2G4 RPS15A FOS STAT2 RPS3 RPS7 RPS19 STAT1 IKBKB RPS23 RPS8 OAS3 IL17RA RPS21 RPS10 FURIN IFNG BCL2 RPS4X RPS14
Column: 41467_2025_57368_MOESM4_ESM.xlsx-Fig_S7C_Corona_Log_Expr-Unnamed_2

Genes (44): PSMB6 EXOSC3 PSMA5 TNFSF14 PSME2 AGO2 EXOSC5 PPP2R2A TNFSF12 PSMC5 PSMA4 PPM1L PSMD14 TNFSF8 YWHAB PSMA7 YWHAH EXOSC8 PSMA2 XRN1 YWHAE ZFP36L2 CD40LG PSMB8 PSMA3 EXOSC9 LTB PSMB7 PSMC1 TNF PSMB1 ZNF331 EXOSC2 ZFP36L1 LTA TNFRSF1B CD70 DIS3L PRKAR2A PSMB5 AGO3 PSMB9 PSMD8 TNFSF10
Column: 41467_2025_57368_MOESM4_ESM.xlsx-Fig_S7D_InhibitionARE_Log_Expr-2000-2023_QIAGEN_All_rights_reserved

Genes (40): PSMD8 PRKAR2A TNFSF14 PSMC5 PSMB7 PSMA4 PSMD14 AGO3 EXOSC8 PSMB1 PSMB8 CD40LG YWHAE ZFP36L1 PSMA7 PSMB9 EXOSC3 ZNF331 PPP2R2A YWHAB PSMA2 PSMA3 TNFRSF1B CD70 PSMB6 TNFSF10 PSMC1 EXOSC9 PSME2 TNF LTB XRN1 TNFSF8 TNFSF12 ZFP36L2 LTA PSMA5 PSMB5 YWHAH AGO2
Column: 41467_2025_57368_MOESM4_ESM.xlsx-Fig_S7D_InhibitionARE_Log_Expr-Unnamed_2

Paper: PMC11883074
